Paper: PMC10850776
Source: Rummagene, which extracts columns of genes from supplementary tables. Genes are given as human symbols even where the study used another organism, and not in the table's order.

Column: mmc1.pdf-1-Protein
Genes (7): PSG5 SERPING1 TAPBPL MICA GAA TLR3 PRSS27

Column: mmc1.pdf-2-Protein
Genes (12): ISLR2 QSOX2 FAM3D CHST12 RELL1 CD163 POFUT1 IL18R1 AGER GSTO1 GZMB SEMA4D

Column: mmc1.pdf-3-Gene
Genes (40): TNC NANS LHB DOT1L FKBP6 FASLG PSMB1 MVK HEXB EPHA4 PTN PRDM4 POFUT1 CDH3 LAMC2 LILRB1 OLFML3 GDA NCALD F3 ZNF275 CHRD IFIT3 AKT2 VPS29 BTN3A3 DHRS9 IL18R1 IAPP GZMB AAGAB EEF2K AMBP APOB PLXND1 CPQ CXCL12 LIFR ST3GAL1 ENG

Column: mmc1.pdf-4-Gene
Genes (40): GSTM3 EPHB1 GEM WBP2 SMPD1 RACGAP1 CHST9 CD109 S100A11 COL6A1 GZMA VAV3 TFF3 FAM177A1 HERC5 PF4 GOLM2 ALPL PLAAT4 IL36A CD27 NCAM2 PAM PTH GSTO1 GFRA1 C1R AIFM1 CHST12 QSOX2 ASAP2 PRKCG CCL28 SPARCL1 CAMK1 GDF5 ISLR2 NTNG1 C3 C2

Column: mmc1.pdf-5-Gene
Genes (30): RELL1 ST6GALNAC3 IL20RB AGER CD163 MAGI2 AMIGO1 FAM3D PLXNB3 PSG3 IL3RA UGT1A1 NTM CANT1 PLXNB2 PSMB3 TCN2 CDH5 FUT9 CHST15 PRSS1 OPCML MICOS10 PCDHGC3 C1GALT1C1 WFDC13 CSF1R PSG5 SEMA4D CCL19

Column: mmc1.pdf-6-Protein
Genes (40): PAM MAGI2 LAMC2 RELL1 HERC5 OLFML3 TNC PF4 IFIT3 PLXNB2 SEMA4D POFUT1 LIFR RACGAP1 IL18R1 LILRB1 S100A11 TFF3 PLXND1 IL3RA PLXNB3 GZMB ST3GAL1 VAV3 QSOX2 PSMB1 HEXB SMPD1 NCAM2 PTN NCALD WBP2 MVK TCN2 NTM SPARCL1 NANS PSMB3 VPS29 PCDHGC3

Column: mmc1.pdf-7-Protein
Genes (41): APOB AKT2 C1GALT1C1 CPQ CDH5 GSTO1 ASAP2 AGER CXCL12 GSTM3 COL6A1 ENG ALPL AMBP BTN3A3 GZMA CAMK1 EPHA4 C3 EEF2K C2 DEFA1 CDH3 CCL19 DOT1L ADGRF5 GOLM2 CHST15 C1R DHRS9 F3 AIFM1 GEM CD109 FAM177A1 AAGAB CANT1 CD163 CHST12 CSF1R CHRD

Column: mmc1.pdf-8-Biomarker
Genes (16): PAM ST3GAL1 SMPD1 ENG PLXNB2 CCL28 ISLR2 FASLG SEMA4D CD27 IL3RA C2 GZMA TNC LILRB1 AGER

Column: mmc3.xlsx-Table_S3-Unnamed_1
Genes (266): NTNG1 CLCNKB AGER ZNF275 SPARCL1 PLXNB3 OLFML3 ITSN1 EPHB1 ENPP2 APBB2 PFN2 L1CAM DSTN TMEM167B C4BPB PRDM4 PAM CHST3 SBSN VPS29 WFDC13 SNRPD3 CXCL10 ST3GAL1 LIFR CD8A CHST15 LRRC15 SPATA31D4 IL1RN ABO CXCL12 WBP2 IAPP PHGDH RELL1 PCDHGC3 PCOLCE CANT1 TST NGFR PSMB1 CAMK1 UBE2G2 DPP7 PLAAT4 AQP4 ENDOU HAAO GAA FAM3D IL10 IL31 IL36A ST6GALNAC3 FTMT PRKCG OPCML MVK GNAI3 AMBP FAM177A1 VTN CANX PDIA4 BCL6 APOC2 SLC25A18 NT5DC3 NFU1 TLR3 CHCHD10 VAMP1 GC PF4 TNXB CCL28 PTN SLC6A9 THOC1 HERC5 AAGAB TNC FUT5 PKD2 LAT NCALD CERS5 GZMA CXCL8 HPX PSG6 CRNN PSMB3 LHB PLXNB2 CD163 SPHK2 PTH IL3RA HSPA8 FSTL3 FAIM ENG GDF5 FASLG EFNB2 DCTN2 A4GNT ATG4B CD27 RGS21 EEF2K GSTM3 DHFR PLOD2 GCK LYVE1 B3GNT2 FUT9 COL6A1 NTM CHST9 SEMG1 CSF2RA FLT4 NPFF CLSTN3 UGDH ALPI CD79B EPHA4 IL6 BCAN SRSF7 ARL2 IFNA4 SMPD1 ANAPC7 PRR16 IL9 MAGI2 SMURF2 DCK CPQ CHST12 PRSS27 MAZ SELE ANTKMT CHRD MICA PSG5 ALPL TRAT1 CLPSL2 TFF3 LAMC2 RACGAP1 COL15A1 GLTPD2 TCN2 SYT9 PLXND1 HEXB IL21R CELA1 C1R PSG3 FGFR4 ASAP2 MICOS10 AIFM1 MICB EFS PMM2 RNASET2 TBCA SEMA4D NCAM2 DEFA1 EDN2 TACSTD2 GDA CGB2 B2M MGA CPB2 BTN3A3 C3 F3 NANS CSF1R MAGEA10 TLL1 APOB IFIT3 PNP LILRB1 CFHR1 VAV3 PTPN13 CUZD1 C1GALT1C1 GEM GOLM2 CDH5 MDM4 NEFL UGT1A1 C2 SLAMF1 DAPK1 AKT2 GZMB B4GALT2 PRSS1 EPHB4 FKBP6 EPO GFRA1 CPA4 ISLR2 CTHRC1 C2orf66 CD320 CD109 PDGFRB IL20RB NDUFB4 TAPBPL IFNL3 FGFR3 S100A11 TESC CD33 GMPR RBM46 ST3GAL2 CDH3 ADGRF5 GSTO1 GZMM CCL19 SERPING1 LSM1 DHRS9 POFUT1 STATH TCEAL3 GUCA1A TRAPPC3 QSOX2 CLIC1 TMEM108 LCT GOLM1 LEP PCDHA7 MIA RBFOX2 BGLAP AMIGO1 IL18R1 DOT1L
